Paper: PMC12238680 (part 4 of 5)
Gene lists read by software from the paper's tables and supplementary files (Rummagene). Names were converted to human gene symbols, whatever the organism studied; row order is not kept.

Column: CTM2-15-e70388-s001.xlsx-Supp_Table_10-Supplementary_Table_10_The_DEGs_of_IGF2BP2_knockdown_by_RNA-seq_Related_to_Figure_S6J
Genes (2001): A2M, AADAC, AAMDC, AASS, ABCA12, ABCB10, ABCC1, ABCC10, ABCC2, ABCC3, ABCC5, ABCC9, ABCG2, ABCG4, ABHD16B, ABHD4, ABITRAM, ABLIM2, ABR, ABRACL, ABTB1, ACLY, ACO1, ACSL1, ACTN1, ACVR2B, ADAMTS10, ADAMTS4, ADAMTSL4, ADAP2, ADCY6, ADGRB2, ADGRE1, ADGRG2, ADGRL2, ADIRF, ADM2, ADPRHL1, AFAP1, AGBL2, AGFG1, AGPAT1, AHR, AHRR, AIF1L, AIMP2, AJUBA, AK4, AKAP11, AKAP5, AKNA, AKNAD1, AKR1B10, AKR1C1, ALDH1A2, ALDH1B1, ALG9, ALKBH2, ALKBH5, ALKBH6, ALKBH7, ALPG, ALPI, ALPK1, ALPK2, ALPP, AMD1, AMHR2, AMIGO2, AMMECR1, AMOTL1, ANK2, ANKEF1, ANKRD13A, ANKRD13B, ANKRD2, ANKRD24, ANKRD30B, ANKRD36B, ANKRD36C, ANO10, ANTXR1, ANXA10, ANXA5, AP1AR, AP2A2, APAF1, APBB1, APH1A, APLN, APLP1, APOBEC3B, APOE, APOL1, APOL2, APOL3, APPBP2, AQP3, AQP9, AREG, ARHGAP28, ARHGAP30, ARHGAP33, ARHGEF2, ARL5A, ARL5B, ARMC1, ARMC2, ARMH1, ARPC1A, ARPIN, ARSA, ART5, ARVCF, ASAH2, ASB13, ASB2, ASF1B, ASIC1, ASL, ASTN1, ASTN2, ASZ1, ATF6, ATF6B, ATG16L2, ATG9B, ATM, ATMIN, ATP1B1, ATP2A2, ATP4A, ATP5F1D, ATP6AP1, ATP6V1E1, ATP7A, ATP7B, ATP8B4, AUNIP, AUTS2, AVPR2, AZIN2, B4GALNT2, B4GALT1, B4GALT3, BACE2, BAG1, BCL11A, BCL2, BCL2L1, BCL2L11, BCL7C, BCL9, BEST4, BICC1, BICD2, BIK, BIRC3, BIRC5, BIVM, BLACAT1, BLCAP, BLK, BMI1, BMP2, BMP4, BMP5, BMP6, BMPR1A, BMPR1B, BMPR2, BNC1, BPGM, BPNT1, BRAF, BRD3, BRPF3, BSG, BTBD3, BTC, BTF3L4, BTN3A1, BTN3A2, BTN3A3, BUB1, C11orf65, C12orf76, C17orf107, C1QBP, C1QL4, C1QTNF2, C1QTNF9B, C1S, C1orf116, C1orf167, C1orf54, C21orf58, C22orf23, C2CD2, C2CD4C, C2orf15, C2orf76, C2orf92, C3, C3orf80, C4B, C5, C5AR1, C5AR2, C5orf15, C7orf57, C8orf74, CA9, CABLES2, CACNA1H, CACNB2, CALB2, CALCOCO1, CALHM1, CALM3, CAMK2D, CAMK2N2, CAMKK1, CAMSAP1, CANX, CAPN11, CAPN5, CAPRIN2, CARD6, CARD9, CARNMT1, CARS2, CASP9, CATSPER1, CAV1, CAVIN2, CBLN2, CBX1, CC2D2A, CCDC102B, CCDC112, CCDC117, CCDC121, CCDC136, CCDC146, CCDC169, CCDC175, CCDC190, CCDC40, CCDC61, CCDC69, CCDC85A, CCDC92, CCER2, CCL20, CCL22, CCL3, CCL3L3, CCL5, CCN5, CCNA2, CCNE2, CCNG1, CCNJ, CCNYL1, CCR10, CCR3, CCSAP, CD101, CD163L1, CD164, CD177, CD22, CD226, CD24, CD274, CD276, CD2AP, CD33, CD34, CD38, CD93, CDC25B, CDC42, CDH1, CDH10, CDH12, CDH24, CDH3, CDH5, CDIPT, CDK8, CDKL5, CDKN1A, CDKN1B, CDON, CDPF1, CDV3, CEACAM16, CEACAM19, CEBPB, CEBPD, CEMIP2, CENPM, CENPU, CEP120, CEP131, CEP135, CEP162, CEP250, CEP89, CERS6, CES2, CETN3, CFAP126, CFAP161, CFAP20DC, CFAP263, CFAP418, CFAP45, CFB, CFH, CFL2, CGB5, CGB8, CGN, CHCHD10, CHD1, CHI3L2, CHRM4, CHRNA9, CHST11, CHST13, CHST4, CIAO2B, CIB2, CILK1, CILP2, CIMAP2, CIROP, CISD1, CITED1, CITED4, CKAP2L, CLCF1, CLCN5, CLCNKA, CLDN1, CLDN12, CLDN3, CLDN4, CLEC18B, CLIC2, CLMB, CLMN, CLVS1, CMTM6, CMTM7, CNDP2, CNN2, CNN3, CNNM1, CNNM4, CNOT12, CNOT7, CNP, CNST, CNTNAP1, COA7, COIL, COL15A1, COL17A1, COL1A1, COL25A1, COL26A1, COL4A3, COL6A3, COL8A1, COLGALT2, COMTD1, COPG2, COQ8B, CORIN, CORO1A, COX18, COX6B2, CPA4, CPNE3, CPOX, CPS1, CPT1A, CRACD, CRACDL, CRB3, CREBL2, CREG1, CREG2, CRELD2, CRIM1, CRKL, CRYAB, CRYL1, CSAG1, CSF1, CSF2, CSGALNACT2, CSMD1, CSMD3, CSNK2A2, CSPG5, CST1, CST4, CSTB, CTH, CTNNBIP1, CTRB1, CTSO, CTSS, CTTNBP2NL, CXADR, CXCL10, CXCL11, CXCL2, CXCL3, CXCR2, CYB5D2, CYBB, CYCS, CYP1B1, CYP21A2, CYP39A1, CYP3A7, CYP4F2, CYP4F3, CZIB, D2HGDH, DACT3, DAPP1, DBNDD1, DCBLD2, DCDC2B, DCN, DCP2, DCST2, DDAH1, DDIT4L, DDX20, DDX53, DDX60, DECR2, DEGS1, DENND10, DENND5B, DES, DET1, DGKA, DGKI, DGUOK, DHCR7, DHFR2, DHRS2, DHRS3, DHRS9, DHX38, DIP2A, DIPK1C, DIRAS3, DISP2, DKC1, DKK1, DKK3, DLL1, DLL3, DLL4, DLX4, DMBT1, DMD, DNAH3, DNAI2, DNAJB4, DNAJC7, DNAL4, DNASE1L3, DND1, DNHD1, DNLZ, DNM3, DNMT3A, DOCK1, DOCK3, DOCK4, DOK7, DPF1, DPF3, DPH3, DPYSL2, DRC9, DRGX, DRP2, DSEL, DTX2, DTX3L, DTX4, DUOX2, DUS3L, DUSP13B, DUSP16, DUSP23, DYNLL2, DYNLT3, DYSF, E2F1, E2F2, E2F5, E2F7, ECH1, ECM1, EDEM1, EDEM3, EEF1AKMT4, EEIG1, EFCAB10, EFCAB12, EFCAB8, EFHC2, EFNA1, EFNA2, EGFLAM, EGLN3, EIF2S3B, EIF4E3, EIF4EBP1, ELAPOR1, ELF3, ELF4, ELK1, ELK3, ELL2, ELOVL6, EMC10, EMID1, EMP1, ENAH, ENTPD1, EOLA1, EOLA2, EOMES, EPB41L1, EPB41L3, EPB41L4B, EPB41L5, EPHA10, EPHA6, ERAP1, ERBIN, ERGIC1, ERI1, ERMAP, ERMARD, ERP44, ERVH48-1, ESPN, ETV7, EVA1B, EXOC3L4, EXOC5, EXOSC1, EXPH5, EXTL2, EXTL3, F10, F2RL2, FA2H, FABP3, FAM111A, FAM111B, FAM117B, FAM124A, FAM131C, FAM133A, FAM13C, FAM171A1, FAM174A, FAM180A, FAM228B, FAM234B, FAM3C, FAM43A, FAM53B, FAM81A, FAM91A1, FANCD2, FANCD2OS, FANK1, FAS, FAT4, FBLL1, FBLN1, FBN1, FBRS, FBXL20, FBXO10, FBXO36, FBXO4, FBXW10, FBXW10B, FCMR, FDXACB1, FETUB, FGD6, FGF13, FGF18, FGG, FGL1, FIBIN, FIGN, FJX1, FKBP7, FLG, FLNC, FLOT2, FLRT3, FMN1, FMNL3, FMO2, FNTA, FOLR3, FOSL1, FOXD1, FOXF1, FOXL1, FOXL2NB, FOXN2, FOXN3, FOXO4, FOXR1, FOXS1, FRK, FRMD3, FRY, FSIP1, FST, FSTL4, FTL, FUOM, FUT4, FUT8, FXN, FZD10, FZD4, GABARAPL1, GABBR1, GABRD, GABRQ, GABRR2, GAL3ST3, GALNT1, GALNT6, GALR2, GAMT, GANAB, GAR1, GARIN1B, GARIN5A, GAS1, GAS6, GATA1, GBP1, GBP3, GBP4, GBP5, GBX2, GCA, GCKR, GCNT3, GCOM1, GEM, GFI1B, GFPT2, GINS1, GIPR, GKN1, GKN2, GLDN, GLIPR2, GLIS2, GLRA3, GLT8D2, GLTP, GLYATL1, GM2A, GMFB, GMPR2, GNA15, GNAO1, GNB5, GNE, GNG11, GNG7, GNGT2, GNMT, GNS, GOLT1A, GORASP2, GOT2, GPAT2, GPD1L, GPHRB, GPM6B, GPN1, GPNMB, GPR132, GPR137C, GPR155, GPR156, GPR157, GPR173, GPR37L1, GPR55, GPRC5B, GPSM3, GPX8, GRAMD1A, GRAMD2B, GREB1, GREM1, GREM2, GRHL3, GRIN1, GRIN2B, GRIN2C, GRIP2, GRK4, GRM2, GTF3C6, GUSB, GXYLT2, H1-4, H2AC6, H2AC8, H3C8, H4C11, HACD2, HADHA, HAP1, HCN4, HCST, HDIP1, HEATR9, HECA, HECW2, HEG1, HES2, HES7, HHIPL2, HIBADH, HIBCH, HIGD1B, HIKESHI, HINT3, HK1, HKDC1, HLA-A, HLA-B, HLA-F, HMCN2, HMOX1, HNRNPR, HOGA1, HOXA2, HOXA3, HOXC6, HPD, HPGD, HSBP1L1, HSD11B2, HSDL2, HSF2, HSH2D, HSP90B1, HSPB7, HYAL2, HYAL3, ICA1L, ICAM1, ICAM4, ICMT, IDH3G, IFI27, IFI35, IFI6, IFIH1, IFIT1, IFIT2, IFIT3, IFITM2, IFITM3, IFNGR1, IFNL1, IFNL2, IFNL3, IFT38, IGF1, IGF1R, IGF2BP2, IGF2BP3, IGFBP1, IGFBP3, IGFBP5, IGFBP6, IGFL4, IGFN1, IKZF2, IKZF5, IL11, IL15RA, IL18, IL1B, IL1RAP, IL31RA, IL32, IL34, IL36RN, IL4I1, IL6, IL6R, ILF2, IMPDH2, INAFM1, INAFM2, INPP4B, INPP5D, INPP5J, INSR, INSYN1, INTS8, IQCK, IQCN, IQGAP2, IQSEC2, IREB2, IRF1, IRF2, IRF6, ISG20L2, ITGA5, ITGA7, ITGAD, ITGB1BP2, ITGB8, ITPR1, JAKMIP2, JAZF1, JCAD, JDP2, JHY, JKAMP, JMY, JPH2, JPT2, JUND, KANK3, KATNAL2, KCMF1, KCNA7, KCND3, KCNE5, KCNG3, KCNH3, KCNJ15, KCNK15, KCNK5, KCNK7, KCNMA1, KCNQ2, KCTD13, KCTD16, KIAA0040, KIAA0319, KIAA0513, KIF12, KIF18A, KIF5C, KLF11, KLF13, KLF2, KLF9, KLHDC8B, KLHDC9, KLHL24, KLHL27, KMO, KNSTRN, KPTN, KRCC1, KRT15, KRT17, KRT18, KRT34, KRT81, KRTAP1-5, KTN1, L3HYPDH, LACC1, LACTB, LAG3, LAMA4, LAMC2, LAMP3, LAPTM5, LARGE2, LARP6, LATS2, LBH, LCE1B, LCE1E, LCE1F, LCE3E, LCK, LCN1, LDHA, LDHD, LDLR, LEPR, LETM1, LETM2, LFNG, LGALS3BP, LGALS4, LGALS7B, LGALS9B, LGALSL, LGR5, LGSN, LHFPL2, LHX9, LIFR, LIMA1, LIN7B, LINC02798, LINGO2, LIPT2, LLPH, LMCD1, LMNTD1, LMO1, LNP1, LOC112694756, LOC122455342, LOC128125822, LONRF2, LONRF3, LOXL1, LPGAT1, LPL, LRATD2, LRG1, LRIF1, LRRC20, LRRC37A3, LRRC59, LRRC8A, LRRC8C, LSM3, LSR, LTBP2, LTK, LTO1, LUZP1, LY6D, LYG2, LYPLA2, LYSMD2, LYSMD3, LZTS3, MAB21L4, MADCAM1, MAG, MAGEA1, MAK, MAK16, MAL2, MALSU1, MAML2, MANEAL, MANF, MAOA, MAP2, MAP2K3, MAP3K3, MAP3K7CL, MAP3K8, MAP4K2, MAP7, MAP7D1, MAPK11, MAPK15, MAPK4, MAPK8IP2, MAPKBP1, MAPRE1, MAPT, MARCHF3, MARVELD1, MAST2, MAST4, MAX, MBLAC1, MBNL1, MBOAT1, MCM2, MCOLN3, MCRIP1, MDC1, MDGA1, ME3, MECOM, MED8, MEF2C, MEI1, MEOX1, MERTK, MESP2, METAP2, METTL1, METTL21A, MFGE8, MGAT3, MGAT4A, MGLL, MICAL1, MICALL1, MICB, MIMS2, MINAR1, MIP, MIS12, MISP, MISP3, MITF, MLLT11, MMD, MMEL1, MMP1, MMP19, MMP7, MOB1A, MOB2, MOB3A, MORC3, MPDU1, MPP2, MPZL3, MRE11, MRPL12, MRPL28, MRPL55, MRTFB, MSX1, MTAP, MTARC1, MTHFD2, MTHFR, MTRR, MTURN, MTUS1, MUC1, MUC16, MUC17, MUC19, MUC5AC, MXD3, MXD4, MYEOV, MYH10, MYH16, MYL9, MYLK3, MYO15B, MYO16, MYO1A, MYO1G, MYO7B, MYOF, MYOM1, MYOM3, MYORG, MYRF, MYT1, MYT1L, NAA30, NACA, NACC1, NAGLU, NAP1L3, NAP1L5, NAPG, NAT1, NATD1, NAV3, NBPF4, NBPF6, NCALD, NCAPH, NCDN, NCF2, NCK2, NCOA6, NCOA7, NDUFAF3, NDUFAF4, NECAB1, NECTIN3, NECTIN4, NEDD4, NEDD9, NEK6, NEURL1B, NF2, NFATC2, NFATC4, NFKB2, NFKBIA, NFKBIL1, NFXL1, NHERF1, NHLH1, NHLH2, NIBAN3, NICOL1, NID1, NIFK, NIPAL2, NIPAL3, NKIRAS1, NKX3-2, NLRC3, NLRP1, NLRP3, NME4, NMI, NMNAT2, NMNAT3, NNMT, NOB1, NOCT, NOLC1, NOP10, NOSIP, NOTCH3, NPAS3, NPAT, NPHS1, NR2F6, NR4A2, NR4A3, NRAS, NRBP2, NSA2, NT5DC3, NT5DC4, NTAN1, NTF4, NTNG1, NTRK1, NTSR1, NUAK2, NUDT16, NUMA1, NUP214, NUP50, NUPR1, NUS1, NUTM2B, NXF3, NXPH4, NXT2, OAF, OAS2, ODC1, OLFML2A, OLFML2B, OLR1, OPN3, OPRL1, OR2A1, OR2A7, OR2I1, OR51B4, OR51B5, ORMDL3, OSBP2, OSBPL1A, OSBPL3, OSBPL7, OSCAR, OTP, OTUB2, OTULINL, OTX1, P2RX5, P2RY6, P4HTM, PACSIN2, PADI3, PADI4, PAEP, PAFAH1B2, PAGE1, PAGE5, PAH, PAK1, PAK4, PALLD, PALM, PAPPA, PAQR5, PARD6A, PARD6B, PARP12, PARP14, PARP16, PARP3, PARP9, PARPBP, PATJ, PATL1, PBLD, PBX1, PCBP4, PCDH7, PCED1B, PCK2, PCOLCE, PCYT1A, PDCD1, PDE4B, PDE4C, PDGFB, PDGFD, PDGFRB, PDGFRL, PDIA3, PDIA4, PDIK1L, PDPN, PDPR, PDZK1IP1, PEAK1, PEAR1, PEDS1, PELI1, PFKFB2, PFKM, PGAP1, PGF, PGM1, PHACTR3, PHF21B, PHGDH, PHKA1, PHOSPHO1, PHYH, PHYHIP, PHYHIPL, PI4KA, PIDD1, PIERCE1, PIGP, PIGW, PIK3C2B, PIK3CD, PIK3IP1, PIK3R3, PIM3, PIWIL2, PKD1L2, PKIA, PKN3, PKP2, PKP3, PLA2G12A, PLA2G4A, PLA2G4E, PLAAT2, PLAAT4, PLAC8, PLAT, PLAUR, PLCB2, PLCG1, PLCL1, PLEK2, PLEKHA1, PLEKHA3, PLEKHA7, PLEKHF1, PLEKHG5, PLEKHH1, PLEKHH2, PLEKHS1, PLOD2, PLOD3, PLPP5, PLXDC2, PM20D2, PMCH, PMP22, PNKD, PNO1, PNRC2, PODXL2, PON1, PON2, POPDC1, POPDC3, PORCN, POU3F2, PPA1, PPAN, PPARA, PPARGC1A, PPAT, PPFIBP2, PPIB, PPIC, PPM1B, PPM1L, PPME1, PPP1R13B, PPP1R15B, PPP1R18, PPP1R2C, PPP1R3B, PPP1R3D, PPP2R1B, PPP2R2B, PPY, PRADC1, PRDM6, PRELID1, PRELID3B, PRKAA2, PRKACA, PRKAR1A, PRMT1, PROM1, PROZ, PRPF3, PRPF38A, PRPH, PRPSAP2, PRR13, PRR14, PRSS12, PRSS16, PRSS27, PRTG, PRXL2B, PSAPL1, PSG6, PSMB10, PSMB8, PSMB9, PSMD2, PSME1, PSME2, PSME3IP1, PSTPIP2, PTCH2, PTCHD4, PTER, PTGER4, PTGS1, PTHLH, PTPN22, PTPRH, PXYLP1, PZP, QKI, QSOX2, R3HDM1, RAB11FIP5, RAB15, RAB17, RAB23, RAB30, RAB38, RAB3B, RAB40B, RAB40C, RAB42, RAB5C, RAB6B, RAB8A, RAB9A, RAC2, RACK1, RAD23B, RAD54B, RADIL, RAET1L, RALB, RALGDS, RANBP17, RAP1A, RAPGEF1, RARRES1, RASGRF2, RASSF2, RBM20, RBMS3, RBMXL1, RBPJ, RCBTB1, RCHY1, RCSD1, RDH10, RDH8, REEP1, REEP4, REEP5, RELA, RELB, RELL1, RERG, RFX2, RGPD2, RGS12, RGS4, RGS7, RHBDD1, RHBDF1, RHBDL3, RHOU, RHOV, RIC3, RILPL2, RIN1, RINL, RINT1, RIOX2, RNASE7, RNF11, RNF122, RNF144A, RNF144B, RNF157, RNF20, RNF217, RNF38, RNF4, RNF40, RNF43, RNF44, ROM1, ROR1, RORC, ROS1, RP1L1, RPAP2, RPL12, RPL22, RPL22L1, RPL36, RPL3L, RPLP0, RPP14, RPS2, RRAGD, RRAS2, RRBP1, RRS1, RSAD2, RSPH4A, RSPRY1, RTL9, RTN4IP1, RTP4, RUBCNL, RUNDC3B, RUSC1, RUSF1, RUVBL2, RXRA, RYBP, RYK, RYR2, S100A13, S100A16, S100A2, S100P, S1PR4, SAA1, SAA2, SACK1B, SACK1E, SAE1, SAMD12, SAMD15, SAMD4A, SAMD4B, SAMSN1, SAMTOR, SANBR, SARM1, SAT1, SBK1, SBK2, SBSN, SCAMP5, SCARF1, SCD, SCG5, SCML2, SCN3A, SCNN1D, SCYL1, SDC4, SDR9C7, SEC14L1, SEC23A, SEC24A, SELENOT, SEMA3F, SEMA4G, SEMA5A, SEMA5B, SENP7, SEPTIN3, SEPTIN7, SEPTIN8, SEPTIN9, SERINC2, SERPINB11, SERPINB5, SERPINE1, SERPINF2, SERTAD3, SERTAD4, SET, SFT2D1, SFXN1, SGO1, SGPP2, SH2D3A, SH2D7, SH3BGRL, SH3BP5, SH3PXD2A, SH3RF2, SH3TC2, SH3YL1, SHBG, SHKBP1, SHOC1, SHOC2, SHOX2, SHQ1, SIDT2, SIGLEC12, SIGLEC15, SIGLEC16, SIK2, SIK3, SIRPA, SIX1, SKA1, SKIDA1, SKP2, SLAMF9, SLC11A1, SLC11A2, SLC16A13, SLC16A8, SLC16A9, SLC17A7, SLC18B1, SLC1A3, SLC1A4, SLC24A1, SLC25A22, SLC25A24, SLC25A29, SLC25A39, SLC25A43, SLC27A2, SLC28A3, SLC29A2, SLC29A4, SLC2A3, SLC30A6, SLC30A9, SLC31A1, SLC35A4, SLC35D1, SLC39A12, SLC39A14, SLC39A6, SLC40A1, SLC43A2, SLC44A1, SLC46A1, SLC4A11, SLC4A3, SLC4A4, SLC51B, SLC5A2, SLC5A3, SLC6A12, SLC6A6, SLC7A2, SLC7A8, SLC9A1, SLC9A3, SLC9A9, SLC9D1, SLCO2B1, SLCO4A1, SLFN12, SLITRK6, SLMAP, SLX4IP, SMAGP, SMAP1, SMIM10, SMIM14, SMPD3, SMTN, SNAI1, SNN, SNRPD3, SNTB1, SNX10, SNX12, SNX22, SNX29, SNX7, SOCS2, SOCS3, SORBS1, SORL1, SOS1, SOX18, SOX9, SP140, SPACA4, SPAG1, SPAG17, SPAG5, SPATA12, SPATA33, SPATS2, SPDYE2, SPEF1, SPINK5, SPMIP4, SPMIP9, SPNS3, SPRING1, SPRR2A, SPRY1, SPRY4, SPRYD3, SPTA1, SPTBN1, SPTBN5, SPTSSA, SRBD1, SRC, SRGAP3, SRGN, SRMS, SRP14, SRRM3, SSB, SSC4D, ST14, ST18, ST3GAL4, ST3GAL6, ST6GALNAC5, STAC, STARD13, STARD7, STAT3, STAT4, STAT5B, STEAP2, STEAP4, STK24, STOM, STOX2, STPG1, STPG3, STRADA, STX1A, STXBP6, STYXL2, SUCO, SUGCT, SULF1, SULT1B1, SUSD2, SUSD6, SUV39H1, SUV39H2, SVEP1, SYNE2, SYNE4, SYNGR1, SYNGR2, SYNPO, SYNPO2, SYPL1, SYT11, SYT12, SYT14, SYT16, SYT7, SYTL4, TACSTD2, TAF1B, TAFA3, TAGLN2, TAP1, TAP2, TAPBP, TAS2R10, TBC1D10C, TBC1D19, TBC1D20, TBC1D23, TBC1D2B, TBPL1, TBX2, TBX20, TBX4, TCAIM, TCEANC2, TCERG1, TCF19, TCF3, TCIM, TCN2, TCP11L2, TCTN3, TDP1, TEAD4, TECR, TENT5C, TEX261, TEX29, TEX9, TFAP2A, TFCP2L1, TFG, TFR2, TFRC, TGFBR3, TGM2, THAP12, THAP5, THBS1, THBS2, THEM4, THRB, THUMPD2, TIGAR, TIMCC, TIMP2, TIMP3, TLCD2, TLE2, TLE5, TLN2, TLNRD1, TLR3, TM4SF1, TM7SF3, TMC7, TMC8, TMCC1, TMEM100, TMEM107, TMEM123, TMEM145, TMEM147, TMEM150A, TMEM156, TMEM167A, TMEM17, TMEM170B, TMEM171, TMEM178B, TMEM184B, TMEM184C, TMEM201, TMEM238, TMEM25, TMEM254, TMEM258, TMEM267, TMEM45A, TMEM52B, TMEM64, TMEM87B, TMEM91, TMPO, TMPRSS11E, TMPRSS3, TMPRSS6, TMPRSS7, TNFAIP2, TNFAIP8, TNFRSF12A, TNFRSF25, TNFSF14, TOB1, TOM1L1, TOMM34, TOMM7, TOR1AIP2, TOX, TP53AIP1, TP53I3, TP53INP2, TP63, TP73, TPD52L1, TPK1, TPM3, TPSG1, TRAFD1, TRIM10, TRIM15, TRIM16, TRIM21, TRIM29, TRIM63, TRIM69, TRIM8, TRIP13, TRPV6, TSC22D2, TSGA10IP, TSPAN12, TSPAN15, TSPAN5, TST, TTC13, TTLL11, TTLL12, TTLL7, TTPA, TUB, TUBA4A, TUBAL3, TUBB2B, TUFT1, TUSC1, TXNDC16, TXNRD1, TYSND1, UAP1, UBA7, UBE2D4, UBE2E1, UBE2L6, UBE2Q1, UBE4A, UBQLN2, UBXN2B, UCP3, UGCG, UGGT1, UGT2B7, UHRF2, ULK3, UNC13A, UNG, UNK, UPK2, UPK3B, UQCC6, USF3, USH1G, USP18, USP43, USP49, UTP25, VAPB, VASN, VAV1, VAV3, VCL, VEGFD, VEPH1, VGLL3, VIPR1, VIT, VMA22, VOPP1, VPS37D, VPS41, VPS8, VSIR, VTN, VWA7, WASF2, WASL, WBP2, WDR18, WDR3, WDR37, WDR45, WDR54, WDR55, WDSUB1, WIPI2, WNK4, WNT10A, WNT4, WRNIP1, WWC1, XAF1, XNDC1N, XPR1, YBX3, YDJC, YIPF6, YJEFN3, YJU2, YOD1, YPEL2, YPEL3, YRDC, YY2, ZBTB1, ZBTB38, ZBTB39, ZBTB41, ZBTB5, ZBTB7A, ZBTB8A, ZC3H12A, ZC3H12B, ZC3H18, ZCCHC2, ZCCHC3, ZDHHC7, ZFAND5, ZFHX2, ZFP1, ZFP37, ZFYVE21, ZG16, ZKSCAN2, ZMAT1, ZNF107, ZNF121, ZNF138, ZNF213, ZNF254, ZNF267, ZNF268, ZNF273, ZNF280B, ZNF331, ZNF346, ZNF350, ZNF354A, ZNF385A, ZNF428, ZNF467, ZNF480, ZNF488, ZNF507, ZNF512B, ZNF521, ZNF532, ZNF548, ZNF57, ZNF593, ZNF597, ZNF624, ZNF653, ZNF66, ZNF680, ZNF695, ZNF703, ZNF704, ZNF714, ZNF721, ZNF761, ZNF883, ZNF92, ZNHIT6, ZP3, ZP4, ZSCAN31
